Paper: PMC8476533
Source: Rummagene, which extracts columns of genes from supplementary tables. Genes are given as human symbols even where the study used another organism, and not in the table's order.

Column: 41416_2021_1482_MOESM5_ESM.docx-0-Target
Caption: The vectors expressing shRNAs of **1**  Supplementary table 1
Genes (13): NOS2, LRIG1, ID3, NKX3-1, ABCG2, PROM1, TACSTD2, CD24, CXCR4, HOXB9, SMAD1, CD44, WNT4

Column: 41416_2021_1482_MOESM8_ESM.xlsx-Sheet1-ID
Caption: of the orthotopically and ectopically implanted PCa tumours, we inoculated GFP-labelled PCa cells (CWR22, Du-1**4**)  Supplementary table 4
Genes (35): CYP26B1, IGFBP5, OAS2, TGFB2, DMD, BDKRB2, ESM1, SH2D1B, SPANXB1, ADAMTS6, CCL3, ID3, CD44, SPP1, FGG, ATP6V0A4, TNN, IL4I1, COL2A1, RFTN2, CD24, IL1B, MMP9, SMAD1, CLCA1, CSDC2, TACSTD2, RFLNB, TMEM150C, AGTR1, LRIG1, SPANXA1, CXCR4, MMP10, WNT4

Column: 41416_2021_1482_MOESM8_ESM.xlsx-Sheet1-Gene_symbol
Caption: of the orthotopically and ectopically implanted PCa tumours, we inoculated GFP-labelled PCa cells (CWR22, Du-1**4**)  Supplementary table 4
Genes (44): HOXB9, FABP4, NLRP1, SH2D1B, IL4I1, CD44, CSDC2, ATP6V0A4, ID3, GAL, TACSTD2, NOS2, SPP1, BDKRB2, SPANXA1, CCL3, CXCR4, OAS2, RFLNB, FGG, MMP10, SMAD1, IL1B, IGFBP5, AGTR1, LRIG1, ZFPM2, ABCG2, CLCA1, ESM1, WNT4, DMD, ADAMTS6, NKX3-1, CACNA2D2, CD24, RFTN1, MMP9, TGFB2, SPANXB1, CYP26B1, CSTA, PWWP3B, SERPINB2

Column: 41416_2021_1482_MOESM6_ESM.docx-0-Target_genes
Caption: according to the manufacturer’s instructions. The primers for PCR are shown in Supplementary Table **2**  Supplementary table 2
Genes (7): HOXB9, PROM1, GAPDH, CD24, CD44, MMP9, SPP1
